Paper: PMC12511103
Source: Rummagene, which extracts columns of genes from supplementary tables. Genes are given as human symbols even where the study used another organism, and not in the table's order.

Column: fpubh-13-1671692.nxml-Table_2-Items
Genes (14): KRT10, KRT1, KRT3, KRT16, KRT17, KRT19, KRT7, KRT14, KRT9, KRT5, KRT15, KRT4, KRT18, KRT20
